Gene lists read by software from the paper's tables and supplementary files (Rummagene). Names were converted to human gene symbols, whatever the organism studied; row order is not kept.

Genes (5): SERBP1 AIFM1 HNRNPA1 KHDRBS1 CCT8
Column: BMRI2024-9922966.nxml-Table_1-Genes; BMRI2024-9922966.nxml-Table_2-Symbol

Paper: PMC11666314
